Paper: PMC7239701
Gene lists read by software from the paper's tables and supplementary files (Rummagene). Names were converted to human gene symbols, whatever the organism studied; row order is not kept.

Column: aba1334_Data_files_S1_to_S3.xlsx-FIG_2J-SHC-MSC_transcriptome_enrichment_genes
Caption: aba1334_Data_files_S1_to_S3.xlsx
Genes (179): CCNB2 CENPK SLC7A2 PFKFB4 MMP12 ZNF93 BRIP1 NAV2 ELN CTHRC1 KNTC1 PTGS2 LMNB1 IFFO2 NYNRIN PLK4 DKK2 RRM2 XYLT1 H1-5 ANLN TOP2A PRR11 CXCL8 KIFC1 H3C11 ARHGAP11B TNFAIP6 GTSE1 SPDL1 KIF4A MCM7 DHRS3 C18orf54 EMILIN2 ENO2 H2BC13 TICRR GAS2L3 HAS2 DLGAP5 NUSAP1 ADAM19 ESCO2 SPAG5 TYMS MELK SPC24 KIF2C HIC1 FGF11 PDLIM3 MCM8 MAD2L1 KIF18A H3C8 KNL1 H3C15 HILPDA GINS4 CDKN3 GINS2 AMTN H3C2 H1-1 NDC80 KIF23 PFKFB3 NEIL3 CCNB1 NUF2 H2BC14 PTPRB IQGAP3 CKAP2L NCAPG2 TTK MKI67 BNIP3 PLK1 DTL SULT1B1 CYP24A1 PTN SACK1D SKA3 CKS2 RARB CIP2A H2AC8 CENPE STC1 NEK2 ID1 ADM SKA1 PLEK2 CIT SMC4 KIF14 H2AC21 MYBL2 CENPF SHCBP1 HMMR CDC20 PBK UBE2T PRC1 PGF ASPM ARHGAP11A H1-4 SLC38A5 STIL CDCA2 H3C7 TRIP13 CDK1 CEP55 KIF11 KIF20B PDK1 NCAPH H4C4 BUB1 PDE3A CENPI HJURP FANCI POFUT4 TGFBI CGB8 H2AC13 TEK CCNA2 KIF15 AURKB CRLF1 CDCA8 ENO1 DEPDC1 FDCSP CLSPN CXCL6 TK1 GPSM2 KIF20A TPX2 GMNN PCLAF H3C1 TET1 NDRG1 MNMIP1 BIRC5 ECSCR NOX4 ST6GAL2 FOXM1 NR4A1 NETO2 NCAPG CA12 NNAT CA9 H4C13 SGO1 UBE2C LIPG FANCD2 MXRA5 MCM10 LXN POLQ TSPAN2 HMGB2 GPC6 TNFAIP3
